Paper: PMC12524682
Gene lists read by software from the paper's tables and supplementary files (Rummagene). Names were converted to human gene symbols, whatever the organism studied; row order is not kept.

Column: ijms-26-09796.nxml-Table_A1-Validated_Targets_According_to_MirTargetLink_2_0
Genes (83): ABCD1 ACSS3 ACTN4 ADAM17 ADAM28 ADAM9 ADD3 APAF1 ARL6IP1 ASNS ATAT1 ATP5F1A ATXN7L3B BAZ2A BCAP29 BRWD1 BSDC1 BTLA C2orf69 C8orf58 CAMKV CCL8 CCT5 CD302 CDH1 CELF1 CENPM CEP57L1 CHUK CNN2 CNOT1 CNOT6 CNOT9 CRLS1 CSDE1 CXCL12 CXCL8 DCP2 DDX5 FANCG FAS FOXA1 FOXO3 FZD5 G6PC1 GJA1 GLS HES1 HMGB2 HMGN2 HNF1B HOXB4 HSP90AA1 IL6R IRF1 KLF3 LAMP1 LDHA LDHB LPAR1 LRP5 MEF2C MT2A MYH1 MYH2 MYH4 NEK6 POU4F2 PPARGC1A PPP2R5E PTEN PTPN11 RGS5 SMAD3 SMAD5 SPRY2 ST7L STAT3 TERF2 TMEM64 TOP1 TSC1 XIAP

Column: ijms-26-09796.nxml-Table_A1-Unnamed_1
Genes (82): DNAJC21 DOCK4 DSTN DYNC2LI1 DYNLL2 EGLN3 EN2 ERBIN ETNK1 FAM222B FAM91A1 FASTKD1 FASTKD5 FAU FBN2 FKBP4 FLNA FNIP1 FOXM1 FOXR2 FSD1L FUT4 GGA3 GMPS GNAI3 GNB2 GRK2 GRTP1 GTF3C4 H3C2 HAPLN1 HCFC1 HIVEP1 HMGCS1 HNRNPUL1 HRG HS2ST1 IMPDH2 ITPKC JMJD1C KDM3B KIAA1210 KIF20A KIF22 KLF10 KLF12 LEMD2 LMAN2 LMNB1 MAP1B MC2R MCFD2 MCU MGAT5 MMGT1 MRPS34 MTAP MYC MYH10 NACC1 NDUFV3 NLGN4X NLK NOL11 NUFIP2 NUP153 P2RY11 PAFAH1B3 PDCD6IP PDIA6 PEX26 PIGM PIK3R1 PKM PLAG1 PNRC2 POM121C PPIC PSAP PSMC3 PTGFRN RESF1

Column: ijms-26-09796.nxml-Table_A1-Unnamed_2
Genes (80): PTPDC1 PTPN14 QSER1 RNF111 RNF38 RNMT RPL7L1 RPP14 RPRD2 RPS4X RPS5 RPSA2 S100A7A SCAMP2 SDHD SEMA6D SERINC3 SESN2 SLC27A4 SLC35G3 SLC6A15 SLC6A6 SNTG1 SOCS6 SOD2 SPTY2D1 SSR1 SSRP1 STAMBPL1 STARD7 STS STT3B SWAP70 TBL2 TCF25 THUMPD3 TLR6 TMED7 TMEM170A TNFAIP3 TNFAIP8 TNPO1 TNRC6A TOPBP1 TOR1AIP1 TPM3 TRIM59 TRIM63 TRRAP TSNAX TXNIP TXNL4A UBALD1 UQCRFS1 USP34 USP5 VAV3 VCAM1 WEE1 ZBTB10 ZCCHC2 ZIK1 ZNF117 ZNF138 ZNF253 ZNF257 ZNF267 ZNF268 ZNF273 ZNF275 ZNF281 ZNF319 ZNF426 ZNF485 ZNF550 ZNF578 ZNF669 ZNF682 ZNF701 ZNF704

Column: ijms-26-09796.nxml-Table_A1-Unnamed_3
Genes (82): ABCC1 ABHD17C ABRACL ADAM17 ADD3 AKR1B10 ALDH3A1 ALPG ANGPT2 AP1G1 APH1A ARF6 ARL6IP5 BNIP3 BRAF C11orf65 CAMK1D CBFB CCDC43 CCN2 CD28 CD40 CD44 CDH2 CDK4 CDK6 CDKN1A CEP19 CFTR CLINT1 COL5A1 CTNND1 DDC DDX17 DDX6 DENND10 DFFA DTD1 E2F3 EGFR EIF4E EPAS1 ERG ETS1 F11R FAM3C FLI1 FSCN1 FXN GMFB GOLM1 HDAC11 HDAC2 HLTF HMGA2 IFNB1 IGF1R ILK IRS1 IRS2 ITGB8 JADE1 KLF4 KLF5 KREMEN1 LYPLA2 MAP2K6 MCM2 MDM2 MEST MIXL1 MMP1 MMP12 MMP14 MSH3 MTDH MTMR14 MUC1 MYC MYO5A MYO6 MYOCD

Column: ijms-26-09796.nxml-Table_A1-Unnamed_4
Genes (82): ACTB AGPS AGTRAP ALG9 ANKRD28 AQR BCLAF3 BTG1 CCDC80 CCDC85C CLSTN2 COXFA4 CRAMP1 CRYBG1 CSRNP3 CTNNBIP1 CYP2C19 DDI2 DEK DMXL1 DNAJC28 DUSP6 EID2B ERBB4 FZD6 H2AC12 HBEGF HIF1A IGFBP5 IMMP2L NAIP NANOG NDRG2 NEDD9 NFATC1 NIPSNAP1 NRAS NUDT1 ODR4 PAK4 PARP8 PIGF PODXL POU5F1 PPP3CA PRXL2C PTP4A2 PXN ROBO2 ROCK1 RPA1 RPS6KB1 RREB1 RTKN SENP1 SERINC5 SERPINE1 SET SMAD2 SMAD3 SOCS7 SOX2 SOX9 SP1 SP7 SPTBN1 SPTLC1 SRGAP1 STAT1 SWAP70 TGFB2 TGFBR2 TIRAP TMEM9B TNFSF13 TPM3 TPRG1 TSPAN6 TUG1 VEGFA VPS51 YES1

Column: ijms-26-09796.nxml-Table_A1-Unnamed_5
Genes (64): IVNS1ABP KIF21A LMNB2 MAP1LC3B MAP2K4 MAP3K11 MAP3K3 MAP4K2 MUC19 MUC4 NDUFS2 NR1D2 NUFIP2 NUP43 ORC4 P4HA1 PADI1 PANK1 PDGFD PHACTR2 PLAGL2 PLEKHM1 PNMA3 PRDM2 PSAT1 RAB3IP RBM18 REL RPS6KA3 RRAGC SAMD5 SESN2 SLC16A10 SLC16A5 SLC22A9 SLC26A2 SMAD4 SMAD5 SMIM17 SNTB1 SNX24 SOX11 SRPX2 TGFBI THSD7A TMOD3 TNR UBR7 UBXN2A UNC5D UTP15 VGLL4 WASHC2C WSB1 ZBTB25 ZFAND3 ZFYVE9 ZNF100 ZNF426 ZNF445 ZNF451 ZNF660 ZNF678 ZNF772

Column: ijms-26-09796.nxml-Table_A1-Unnamed_6
Genes (53): BBOX1 C5orf46 CAPRIN2 CARNS1 CCSAP CDK4 CEP350 CNNM2 COIL CREBZF CSGALNACT1 CXCL5 DCTPP1 DLGAP3 FSHB HLA-DOB IGFBP5 INTS6 KMT2A LGALS3BP LPAR2 MAL2 MC2R MED17 MIEF1 MIER3 MRO MTHFD1 PAFAH1B1 PON1 PRKAG1 PRP4K PSMA2 PTMA QSER1 RBM26 RBM43 SERTAD2 SFMBT2 SIK1 SLFN12 SLFN12L SMAD4 TFPI2 TMEM59 TOR4A TRMT112 USP37 XIAP ZNF347 ZNF35 ZNF460 ZNF850
